Paper: PMC8578940
Source: Rummagene, which extracts columns of genes from supplementary tables. Genes are given as human symbols even where the study used another organism, and not in the table's order.

Column: fcell-09-756483.nxml--Gene
Caption: 10 overexpressed and suppressed genes between cluster 2 and cluster 3 are listed in **Table 4**  Top 10 upregulated and downregulated genes between cluster 2 and cluster 3 are listedSCD5NOTCH2NLAZNF160DENRFBXW12BTBD1MKNK2MYLK3HOMER1ZNF721CAVIN2ARF1GPX3FHL1TXNIPHLA-DRAGDE1PDK4HSPB6NRAP
Genes (20): FBXW12, DENR, GDE1, ZNF721, PDK4, NRAP, TXNIP, CAVIN2, SCD5, MKNK2, GPX3, HOMER1, ARF1, FHL1, HLA-DRA, BTBD1, ZNF160, MYLK3, NOTCH2NLA, HSPB6
